Gene lists read by software from the paper's tables and supplementary files (Rummagene). Names were converted to human gene symbols, whatever the organism studied; row order is not kept.

Genes (11): KRAS, MET, RET, ROS1, ERBB2, BRAF, ALK, NTRK3, NTRK2, EGFR, NTRK1
Column: mmc1.docx-1-Gene

Genes (10): EGFR, BRAF, ROS1, KRAS, NTRK1, ALK, RET, ERBB2, MET, NTRK3
Column: mmc1.docx-3-Gene

Genes (418): HBA1, TNFRSF10A, NOP10, PANK3, KRT9, ATRN, HAUS6, SNAP29, TTC33, CBX8, SNRPC, RBBP6, TFAP2D, GORASP1, SMARCAL1, GNPDA1, UBL5, IBA57, AGFG1, APOC3, POLR1G, PRKAA1, JUNB, SLC20A1, SNX5, AKT1S1, NOL8, SNCA, MRPS33, USP28, REEP5, CALCOCO2, CCDC197, TSSC4, ITM2B, WBP11, GGA3, NCOA5, RHOB, PLOD2, BNIP3, MIF, ATXN7L3B, PRRC2C, TF, PTPN12, PPP1R8, TRPM5, CREB1, AKAP12, RIOK3, DDX28, AVEN, INPP5D, LRRC49, ZCCHC8, RPLP1, RBM42, USE1, GATAD2A, FXN, KRT5, PINX1, TRMT10C, ZNF460, NUP35, SPEGNB, PTRH2, LARP1, RRS1, CDKN2AIP, TACO1, COQ8A, TIMM9, GNL3L, MAFK, VLDLR, SQSTM1, SRRM2, DUSP12, CHAMP1, RPRD2, DDX25, ZNF622, KIF23, CLN8, NOP16, CTTN, CTRL, MRPS28, NEDD1, KMT2A, SLC20A2, UTP23, TNFAIP3, POU2F1, DIDO1, CEP170, AHSG, PSG8, RNF220, CKS1B, SRFBP1, UTP14A, CARNS1, PFKFB4, ALB, BET1L, APOA1, CAST, ZNRD2, NOL12, SLC38A1, RNF126, RBM4, STMN2, EYA4, CD274, ZC3H14, DPH3, SRRM1, PPP1R18, BCLAF1, RRN3, NOSIP, GALNT13, DDX3Y, DIPK2A, BTF3, ITIH2, TMPO, LNPK, TMBIM6, RAB9A, FTH1, HPDL, FAM47A, MRPS5, ARFGAP2, DNTTIP1, TCOF1, UBE2Q1, AATF, NHS, TOM1, MEN1, ARHGEF5, MOCS3, EIF4H, NUCKS1, EBF3, NKAP, COXFA4L3, ZNF217, MYOCD, RNF214, TBCC, ENO2, NOL7, HTRA4, ZYX, IFITM1, RBM33, ZGPAT, NEU1, CDV3, TCHP, NOS1AP, HBB, GRHL2, SLC6A15, SLC38A2, SNW1, AHCTF1, RAB11FIP5, KDM3A, EBNA1BP2, NUP153, HCLS1, RND3, MAP1LC3B2, AAMP, GPATCH4, ACIN1, UBAP2, A1CF, SLC39A1, NSA2, POLG2, FTSJ3, TSPAN3, PEX14, SLC7A2, IRS2, CFAP157, ITIH4, RPLP2, APOOL, TFAM, BSN, ADRM1, MPHOSPH10, CHMP4B, EP400, NELFE, MMADHC, NUDT21, AHNAK, HK2, SDC4, FLYWCH2, CDADC1, PARP14, EIF4B, EHBP1, TSEN34, LASP1, CFDP1, CHTOP, ATXN2L, EDF1, USP36, GNE, C11orf98, PPIF, CTTNBP2NL, FIP1L1, RBM7, SART1, SHTN1, ZCCHC3, CWC15, HPX, MAP7, KRT1, NBR1, PDLIM1, UBAP2L, TACC2, H1-4, SDCBP, OR2L13, DSG3, PCSK9, NUFIP2, PCNP, ARFGAP1, THAP11, MED17, SF3A2, RSL24D1, DNTTIP2, DNAJC6, NOLC1, NR3C1, IFT54, UBE2S, GTF2E1, WASHC2A, PAIP2, KEAP1, LYSMD2, F2, RPP25, SFI1, TATDN1, PDAP1, MRPL33, SRGN, REXO4, RBM28, CPSF7, ZC3H11A, PPP1R11, CEBPB, PLK1, RAPGEF3, MT2A, MOB4, THBD, SURF6, CSTF2, RNGTT, GABARAP, SMIM7, CALD1, MRPL23, C5orf15, SREBF2, PRRC2A, AVL9, SERPINH1, NDC80, ZC3H18, ANK1, TFPI2, MRPS31, RPIA, UBE2C, NCOA4, JPT1, LARP4B, CNN3, PURB, NIFK, CWC27, HMGB2, FOXK1, CSNK2B, FAM169A, FOSL2, FAM193B, PRPF3, TAS1R1, NUDCD2, STOML3, DPP4, BOD1L1, AK4, SEC16A, HNRNPA0, RAD1, H1-5, EIF1B, GRIA1, ISG15, SLC16A6, ASAH2, POLDIP3, TAX1BP1, VAMP3, VTI1A, POLR2L, MRPL16, UTP3, IL1A, JPT2, ACTR5, EIF2B4, CHMP2B, DNLZ, CSRP2, CHLSN, H2BC26, RPS19BP1, MKI67, SLX9, BAG3, HNRNPAB, SMN1, ZRANB2, KNOP1, HLA-A, C1orf122, CXCL5, LAMTOR1, KRT78, CINP, FAT1, TSC22D1, TFAP4, TOX4, SYTL2, SARNP, MRPS7, SLC33A2, TRIP6, TRIM8, CHMP5, SLC6A17, SLC7A11, SCARA5, DBNL, NUP50, TMEM179B, CRYAB, CIAPIN1, KIFC1, TIGD6, DMXL2, RBM14, RBM17, PPT2, PAG1, COX20, JUN, NOP53, MAVS, SENP3, RRP1B, ATP2B2, NFASC, SERINC1, CLN3, OTUD4, ZNF638, PPP1R10, WIPF2, KRT10, C3, IK, HNRNPC, PNPLA8, FAM107B, SERBP1, MTG1, RIOX1, MAFG, LLPH, SLC4A2, SLC7A6OS, COL8A1, PDIA5, PDF, SWT1, NCOR2, PHEX, ZNF207
Column: mmc4.xlsx-Sheet1-Gene_name

Genes (900): SGO2, PPARGC1A, H2AC16, MIER3, RAB26, JAK2, ZNF446, CHGB, MVD, ROPN1L, PLPPR3, PLCB4, ZG16B, PAQR9, FAS, MYOM3, SLC16A6, LPAR3, CTF1, CDYL2, KRT4, ASPM, PGM2L1, LEF1, TIGD5, HSPE1-MOB4, TNRC18, GRIN3A, MLF1, BEND6, SLC67A1, HMMR, MRO, SEMA6C, SH2D5, BHLHE40, PARP10, PLA2G3, CPM, ERGIC2, RDH12, VILL, KITLG, MOB3B, PRRG4, PDLIM3, SCRN1, SYNGR3, NTS, SREBF2, SLC16A13, ZNG1F, PIK3AP1, ASIC1, ELOVL2, UCP2, DICER1, VTN, DERL3, USH1C, MAP3K12, SLITRK3, BARX2, HOMER1, VPS51, TMEM129, RADX, CALHM2, KREMEN1, PRKAR2B, ANTXR2, PRSS23, FAM229B, NDNF, IGFLR1, SNX10, DDN, KLHL13, MYLK, ALG6, ROR1, ARL15, SPATA24, TTLL7, FAM171B, KCNE4, ARFRP1, BCL3, WDR18, B3GNT2, AMDHD2, NOS1AP, ZBED6, ARMH4, MAP3K1, THSD1, PLEKHG4, AK6, FLRT1, SHROOM2, HSPA4L, VAV1, HAT1, RCBTB2, GDA, ALDH1A1, ISG20, TMEM184A, ISL2, IL21R, PTK6, FAM163A, UFL1, BEAN1, PRAF2, LOC730098, ULBP1, C5AR1, CEP97, CBLN3, CACNG6, TIMM13, CYGB, VSTM4, MARVELD2, DDIT3, HDIP1, BBC3, ST6GALNAC3, C11orf71, NELL2, FANCM, TSPAN12, DEFB1, AREG, CEP112, TTC14, NOP53, SLK, CHORDC1, ICAM5, INPP5J, CXCL1, ALDH16A1, GRB14, B4GALNT4, GLIS1, KIF17, RTEL1, GABBR2, GGACT, NUTM2B, KCNS3, NCAM1, SHROOM3, ABCA2, ADGRD1, VIT, RTN1, SLC17A7, IGFBP4, ROCK2, SH3BGRL2, MAPK8IP2, SYN1, HPCAL4, CPS1, CRYAB, BATF2, KBTBD8, ABCA1, LYNX1, RPH3A, MAGED4B, TLE2, ADGRG1, CTSD, PAX7, KLHDC7B, SLC1A3, NPTX2, ADAM22, WDR13, SLC22A31, KRABD3, CGN, LRFN4, MAP7D3, ADAMTS15, PIGQ, RAB39B, RRM2B, TTC9, MMD, LRRC56, CDC42EP1, CHD3, SUCNR1, COQ8B, AKR1B10, SHANK1, TESC, LENG9, UBR1, PPP4R2, MUC1, HBEGF, SCYL2, MPHOSPH10, TENT5C, C12orf60, CAPN5, GJA5, NIPAL2, SYP, PLEKHN1, PAIP2B, STYK1, DIPK1B, RASL12, TGFB2, NAT1, CITED4, RAB8B, MLIP, TRIM23, NT5C, NAV2, CCDC106, ISG15, MZF1, FUT8, ZDHHC23, FOXF1, TAFA5, RNF207, ZNF747, GRIN1, MARCHF3, CPE, HSD17B8, ZNF30, RALGAPA1, TFCP2L1, NECAB2, TBXAS1, UGT8, IFT80, WWOX, DNAH17, ACTR6, SMOC1, MED22, TRIM36, SERPINI1, GALK1, SAT1, TMF1, ZNF879, TERT, ZNF524, MLST8, SLX1A, GLYCTK, DYNC2I2, SPTBN2, RUFY2, PSPH, TYMP, CPNE7, CTSV, GLIPR2, SLC25A45, TTPA, TMTC3, FSCN2, HHIP, ARFGEF3, CASP3, TSPAN18, P2RX6, C19orf73, ORAI2, H3-7, NUPR1, BAMBI, PIERCE1, QPCTL, MYO1D, CRYM, CCDC112, STX1B, GREB1L, TONSL, KRABD5, ARVCF, NOS3, AP5S1, HR, IRS2, GPR141, RNF208, CIMAP1B, DNMT3B, PIEZO1, LAMA5, CHMP6, THBS3, RAPGEF3, ADGRG3, FAM169A, NOTCH3, ZNF467, SH3RF3, ARHGDIG, TARS3, LMO2, CD14, LOXL3, RPS6KA6, CACNG8, PTPRN, LZTS1, ZNF469, JDP2, ARHGAP4, SACK1A, GCA, LSR, ANLN, ZNF10, PIP5KL1, MMP17, METTL26, ALDH3A1, PPP1R3E, PELI3, TFR2, VEGFB, RIMS1, CYSRT1, MPZ, OBSL1, PYCR1, LARP1B, LRAT, ADAM11, HSD17B14, ZNF497, EFCAB7, KIAA1586, PSCA, ICAM1, PRR22, JPH2, DTX4, IMPA1, JPH1, SHC4, NFKBIL1, AK9, RHCG, VPS13A, PAPPA, GDF15, ADAMTS3, PKP3, IRS1, CBS, KREMEN2, ZNF92, DYNC1I1, ACSM3, EBF4, TIPE3, GCNT1, FYN, PEX39, GAN, NDRG1, POF1B, MUC5B, GPR39, RHBDD3, SNX4, NRL, HAS3, DOC2A, RHOH, GSG1L2, SLC26A9, WTIP, TMOD2, MYEOV, ZNF225, SLC16A10, RALGPS2, DDX3Y, BEGAIN, ZFHX4, ZNF468, RAB38, ELFN1, TRO, FGD6, MYPN, LTBP3, GNPDA2, TGFA, GPR162, ADGRE2, BCAP29, ZNF670, GUCY1B1, PIK3R3, PC, SPHK2, TMEM143, CXCL3, ERCC6L, CTNND2, SSTR5, ZNF280A, ZBTB47, FAAP100, HSPH1, SLC45A1, UBTD2, DLG2, EFNB2, PKD1, LSAMP, HYCC2, SEPTIN1, ERMAP, FADS2, EML3, SIX5, TMSB15A, BTBD19, YOD1, MVB12A, INO80B, TNFRSF10D, CCDC88B, KIFC2, ZBTB12, HOXB6, PLEKHH2, IFTAP, CNIH2, NAA80, PCK2, SESN2, MILR1, CRTC1, PRUNE2, RB1CC1, THOC6, FDXR, BEX5, RAB3IP, PGGHG, H2AC20, FHAD1, IGFBP6, MEGF6, ZDHHC17, PIGZ, CHST4, TSPAN5, DCLK2, KYAT1, ZNF267, DNAAF3, CCN5, RGPD6, DDHD1, C1orf115, AMOT, H2AJ, ACADS, HACE1, GPR176, TNS2, ZNF488, WARS1, FJX1, AKAP12, SEC62, ANXA10, FIZ1, SPIRE2, GAD1, KHDRBS3, ERICH5, ANKHD1-EIF4EBP3, IGFN1, TBCK, TNFRSF14, LGALS9C, MORN1, SMIM10L2A, RPS6KB1, OLFM2, SCIN, TRMT61A, KIF20B, TNFRSF19, OGFRL1, ANKRD63, ADGRL2, ARL4D, TSC22D3, RANBP6, ESCO2, MED21, CEBPZ, ABTB3, DUSP4, G0S2, REEP1, HSPA1B, IER3, JUP, PDGFD, RSPO2, PRR19, GHR, CLEC11A, OLFML3, TBC1D23, DAAM1, CD83, HSPB6, NPPC, LYPD1, FASN, PPP1R3F, CIP2A, LTN1, BIRC7, ZNF831, KALRN, BGN, CTDSPL2, C11orf86, TXNDC16, PLXNB3, FBXL19, FBXL8, ARL6, BCAM, FUOM, CCDC159, PLCD4, MTSS1, ZNF219, INHBE, HAGHL, RAB9B, ITGB4, SEMA5A, TMEM198, DLG4, TNNI3, FAM135A, H3C10, KCNQ4, TGFB1I1, SCAND1, SCN3B, IL1B, AP5Z1, KRT15, STC2, NAP1L2, WDR90, UBL3, ZNF414, SERPIND1, SOCS3, CXCL2, LMNTD2, JMJD7, HGD, CRISPLD2, PCED1B, CRY2, CCDC138, FGFR3, GXYLT1, TRIB3, LYL1, HMBOX1, NNMT, PPP1R13L, DUSP2, TSSK6, KANK4, ADRB2, RHPN1, HKDC1, CCSAP, PBDC1, IL6, KNL1, RIF1, TNFAIP3, TSNAXIP1, RTL10, EFNB3, LOC102724560, TEDC2, HCFC1R1, KCNK15, FAM216B, USE1, LONP1, CAMK4, ALPK2, PDP1, FAM111B, NHSL1, SP4, RASL10B, SMAD7, SMCHD1, KCNIP3, MMAB, DHRS2, STRA6, IL17RD, OSM, CPLX2, C8orf82, OLFML2B, OCLN, FOXL1, PTGS2, ADRA1D, LIPG, GATD1, CCNE2, ADRA1B, TIAM2, TMEM74, LRRC8C, HSPB1, DBP, SLC33A2, TBX1, FOXC1, STXBP3, LYSMD3, CHRNA9, ARTN, ELOVL3, CCDC9B, LGALS9B, UNC5A, DHX29, ZNF823, OGA, DPM3, C1QTNF6, CA8, DHX58, FST, SCML2, TNFSF12, TBX6, AGR2, LAT2, B3GALT4, LOC112694756, RINL, DLX5, TPBG, DACT3, TMEM156, CDS1, ZNF711, HHLA1, IMMP1L, LAMC3, HSPA6, ZNF138, SRCIN1, CPO, DUSP6, NPR1, MELTF, NAP1L5, SAMD10, CLGN, ACBD4, C3orf38, EDN1, OPLAH, MOB1B, ANO7, ELMOD1, PIK3R1, MED16, EME2, EXTL2, HOGA1, GHDC, CARMIL2, CENPE, RPH3AL, NGFR, KRT7, GATD3, ZNF483, HPD, EMILIN2, ABCB1, RASL11B, SMOX, MOSPD1, NDC80, GBGT1, PGBD5, DSE, WDR17, SOBP, FCSK, SPATA20, CTSK, CDH19, UST, TCTA, TRIM67, SCNN1A, PRICKLE1, PI4K2B, GPR155, LEPR, KCTD12, TMEM132E, EYS, THBS1, DDIT4, FBXL16, HSPA2, CLDN16, ZNF567, SEMA6B, MICAL2, THEMIS2, LBX2, H2AC25, C1orf226, BMPER, HSD17B1, C2CD4C, C3orf49, KIAA0040, MDK, PPM1K, RNF122, PRKN, MAPK12, DNPH1, SERPINB2, GKAP1, HSPA14, SLC6A9, ZNF580, SERPINB11, HSF4, FNDC10, HOXB5, ERRFI1, GNG11, DNAJB4, ITGA2B, FBXO3, HBQ1, ESF1, TBC1D12, BRSK2, ACTMAP, TMEM255A, SREBF1, RGS11, PTP4A3, ANK1, ALPL, SCARA5, SPSB4, NICN1, SNX2, COL9A3, P2RY6, PEX10, SLC26A1, CSF1, PCDHAC1, FANK1, TLE4, KCTD7, LGALS3, OXLD1, C21orf91, ARMC6, TMEM171, DENND6B, CCDC126, LDHD, HSD3B7, HSP90AA1, PRAG1, FOXQ1, COL14A1, PCDH18, NPAT, ADAMTSL4, GLMN, ELAVL2, DBNDD2, PGM3, EAF2, FAM117B, ACOT2, GJB2, SHFL, PKIA, THSD7A, SLC25A10, ACVR2A, SORBS1, OLFML2A, NAT14, MARCHF4, GAB1, TCIM, GJA3, TBXT, GATA5, ZNF628, DNAJC30, ATP8B4, MARK1, RPAP3, GPT2, DPP7, FGF14, ZNF358, KIF5C, BAHCC1, TDO2, GPRC5B, CASKIN1, METTL21A, CKAP2, ZNF428, HSPA1A, HUNK, BICDL1, SARM1, METRN, BMAL2, TMEM253, GOLGA8T, FZD3, GABRQ, NANOS1, CXCL14, NFATC4, MACROD1, KCNH3, SLC38A5, TMEM145, NME3, STOX1, NCKAP5, CDK5R2, DHRS3, DLX3, GAMT, FBLL1, TNS4, HERC3, STMN3, ARHGAP5, NR4A3, EXOC3L4, DOC2B, KIF1A, HAND1, CHAC1, SMAD9, ADM2, COL26A1, FRS2, GRIN2D, CRLF2
Column: mmc5.xlsx-Sheet1-Gene_id

Genes (899): UFL1, PLXNB3, MTSS1, FZD3, H2AC25, ADRA1B, FAM135A, STXBP3, CA8, WDR90, WARS1, SCARA5, CCDC126, C19orf73, NAP1L5, EME2, CPS1, HSPA6, LDHD, B3GALT4, EBF4, SLC45A1, HERC3, ACVR2A, ZNF483, KREMEN2, THEMIS2, OLFM2, DNAH17, ZNF468, SERPIND1, FRS2, HACE1, DEFB1, LAMC3, RHBDD3, ADGRD1, GPR155, SCML2, HSD17B1, OSM, MYEOV, MAGED4B, SLC25A45, RAB39B, ADM2, OGA, FANCM, FAM163A, GABRQ, RPS6KB1, FAM111B, GSG1L2, HSP90AA1, INO80B, BEX5, GPR176, BMPER, PYCR1, TGFB1I1, PDP1, RASL10B, IL17RD, ANKRD63, FADS2, TRO, AMDHD2, ESCO2, KRT7, PIGQ, CCNE2, ICAM1, VILL, HOGA1, RHPN1, MAPK12, MICAL2, CHGB, SNX2, H2AJ, ISG15, CHORDC1, ZNF467, CBLN3, CARMIL2, GRIN1, MELTF, CIP2A, PC, SLC25A10, KIF17, RGS11, TMOD2, PIEZO1, WTIP, FASN, UNC5A, C5AR1, SARM1, BMAL2, RADX, AP5Z1, SEMA5A, AK6, KLHDC7B, C11orf71, ZG16B, NECAB2, SEC62, ZNF30, SGO2, ROCK2, NTS, MYPN, DLX5, GABBR2, FLRT1, COQ8B, G0S2, TNFAIP3, THBS3, ADRA1D, TNFRSF19, BCAM, DIPK1B, HPD, ARHGAP4, SMIM10L2A, PTK6, ZNF267, FHAD1, GJA5, TTLL7, JMJD7, EML3, GNG11, INHBE, ADGRE2, MZF1, TENT5C, RGPD6, RUFY2, TAFA5, ARHGAP5, HOXB6, RASL11B, NDNF, TMTC3, SH3RF3, MARCHF3, PEX10, TBXT, TBX1, KITLG, HSPA14, ARHGDIG, GLMN, C1QTNF6, ALPL, ARFRP1, ZNG1F, CCDC9B, LONP1, TBX6, OBSL1, USE1, TTC9, PCED1B, CYGB, SCYL2, P2RY6, CCDC112, MMP17, GAD1, TYMP, SAT1, ZNF711, KANK4, KBTBD8, PLA2G3, SLC17A7, NPR1, GAB1, NME3, ULBP1, USH1C, RINL, EFNB3, IL1B, CLGN, RCBTB2, JDP2, CEBPZ, STX1B, WDR13, SHROOM3, CDK5R2, TFCP2L1, DLX3, BTBD19, ACOT2, FOXC1, INPP5J, IGFN1, MAPK8IP2, TGFB2, DBP, RAB3IP, FNDC10, LSR, ZNF280A, FSCN2, KYAT1, MED22, MED21, RASL12, CTSK, PPARGC1A, SYNGR3, GDA, CEP97, MILR1, RALGPS2, LIPG, HBEGF, IL6, NNMT, MMAB, IL21R, GPR39, VAV1, NAT14, FBXL8, KIF1A, REEP1, FGD6, TMEM255A, ACSM3, SHROOM2, SORBS1, ACADS, SLC22A31, C21orf91, JPH2, KNL1, HHIP, SUCNR1, ANTXR2, KREMEN1, ROPN1L, CPM, BBC3, MOB3B, CPLX2, ACBD4, BEGAIN, OXLD1, SCRN1, TRIM23, LRRC8C, ERGIC2, ZNF10, OLFML2B, HSPA1B, H2AC20, KCTD7, ABCB1, PAPPA, RAB38, DOC2A, HSPB1, JUP, TLE4, SERPINI1, CYSRT1, DDIT3, SLX1A, CLEC11A, CDS1, NRL, NUPR1, ZBTB12, ZNF879, VEGFB, BEND6, DDN, KIAA0040, LRAT, CGN, ISL2, RAB26, PRKN, OLFML3, FGFR3, ALG6, ACTR6, TNRC18, FST, ALDH3A1, ORAI2, PELI3, TEDC2, ADAMTSL4, ZNF446, TSNAXIP1, MPZ, PCDHAC1, KCTD12, FGF14, FANK1, CHMP6, ERCC6L, TIAM2, TMEM143, PLEKHN1, HPCAL4, GKAP1, TTPA, TBC1D23, ZNF414, C11orf86, ESF1, KRABD5, HHLA1, FYN, TONSL, GATD3, BIRC7, DPP7, COL26A1, LARP1B, NOTCH3, CXCL1, PDGFD, ATP8B4, RNF122, UCP2, LSAMP, PGBD5, GUCY1B1, YOD1, MDK, ARFGEF3, TNNI3, NPTX2, PIP5KL1, LTBP3, PCK2, CCSAP, ADAMTS3, CPNE7, MOSPD1, ERMAP, FUT8, CXCL2, DHRS2, ALDH16A1, GPRC5B, RNF208, MPHOSPH10, TBXAS1, ZBTB47, METTL26, C2CD4C, SEMA6B, MARVELD2, H3C10, TMEM198, GRIN2D, CACNG6, PRR19, ZNF358, KCNE4, LZTS1, BGN, TSPAN12, CD14, RIMS1, PPM1K, METRN, CDH19, TRIM36, CD83, LTN1, IGFLR1, IFT80, ISG20, TIMM13, MAP3K12, TMF1, ANK1, SPTBN2, CHST4, RIF1, SLC16A13, IRS2, RAB9B, PPP4R2, SNX4, NT5C, IMMP1L, TCIM, TNFSF12, PRICKLE1, ELOVL3, TESC, HGD, HSPA4L, SLC6A9, CPO, LYPD1, DOC2B, NGFR, ZNF567, PAQR9, RSPO2, SMAD9, UBTD2, SP4, HAT1, CTNND2, ABCA1, PCDH18, COL9A3, BRSK2, C8orf82, KHDRBS3, GOLGA8T, NHSL1, NFATC4, THSD7A, EFCAB7, LGALS3, HAS3, PIGZ, HSD3B7, MLF1, PDLIM3, SNX10, MARK1, PRSS23, VIT, TLE2, SMOC1, DNAJB4, PAIP2B, KRT15, HSPB6, EXOC3L4, DBNDD2, C1orf226, FAM216B, IGFBP6, FUOM, ROR1, ARL6, ICAM5, PBDC1, NCAM1, GAN, CTSD, TCTA, MIER3, DPM3, DLG2, RAB8B, PIK3AP1, HYCC2, CPE, CHAC1, ITGA2B, ZNF497, ZNF831, CTF1, CXCL3, NAA80, AREG, SIX5, SPATA24, DHRS3, BICDL1, SAMD10, PKP3, PGGHG, CTSV, DUSP6, ZNF225, GJA3, AMOT, DDHD1, RHCG, LGALS9C, DCLK2, C3orf38, ADGRG1, RNF207, CAPN5, MUC5B, MOB1B, KALRN, CRYAB, TMEM171, GRIN3A, CCDC138, KIF20B, P2RX6, FDXR, DYNC1I1, ZNF823, DSE, AP5S1, NOS3, HAGHL, AKR1B10, ELAVL2, PRKAR2B, CRTC1, EAF2, MEGF6, KCNK15, MLIP, DLG4, CCDC88B, SEPTIN1, BARX2, NOS1AP, ZNF488, RPS6KA6, PRAF2, PTP4A3, TSPAN18, NELL2, MVB12A, SRCIN1, AK9, TSPAN5, PLEKHG4, SOCS3, ST6GALNAC3, KIAA1586, LAMA5, MUC1, HSD17B14, CASKIN1, GBGT1, SPHK2, PIERCE1, FAM171B, EMILIN2, MACROD1, SCAND1, LGALS9B, SEMA6C, CALHM2, ERICH5, ZNF524, PGM2L1, PLEKHH2, PGM3, NAV2, AKAP12, ZNF92, HAND1, PPP1R13L, C12orf60, THBS1, ELOVL2, ASPM, CACNG8, RTEL1, GCNT1, NIPAL2, EYS, ZFHX4, JAK2, METTL21A, PRR22, LYSMD3, PRUNE2, PSCA, TNS4, HSPE1-MOB4, TMEM253, DUSP4, HUNK, TIGD5, KCNQ4, RALGAPA1, SLC67A1, SREBF2, SH2D5, COL14A1, MLST8, PLCB4, ZDHHC23, GATD1, KIFC2, GAMT, C1orf115, NCOR2, DENND6B, CDC42EP1, CLDN16, TBCK, HMBOX1, NAT1, JPH1, GLIPR2, CCDC159, WWOX, EFNB2, BATF2, DHX29, FOXL1, TMEM145, ASIC1, TMEM156, SREBF1, CRISPLD2, HCFC1R1, BCAP29, FAM117B, DDIT4, SHFL, STOX1, PKD1, SMOX, LPAR3, IMPA1, POF1B, SLC38A5, CCDC106, SH3BGRL2, ANKHD1-EIF4EBP3, SYP, DTX4, LYL1, LBX2, PLPPR3, PAX7, H2AC16, ALDH1A1, FIZ1, SACK1A, THSD1, MATR3, HSPH1, GPR162, DNAJC30, TMEM129, CHD3, CKAP2, UBL3, RPH3AL, DUSP2, ZNF670, IFTAP, BAHCC1, HSF4, CBS, FJX1, UGT8, LRRC56, EDN1, FBXL16, HOMER1, CCN5, STC2, CRLF2, IGFBP4, NR4A3, SSTR5, ZDHHC17, KCNH3, IRS1, SHANK1, MYO1D, TNS2, SLC16A6, PIK3R1, PI4K2B, TBC1D12, BHLHE40, TRIB3, ZNF219, ZBED6, RAPGEF3, SCN3B, SLC26A1, GPR141, PTPRN, TRMT61A, MMD, FCSK, GXYLT1, NANOS1, CAMK4, SCIN, WDR18, SESN2, PARP10, H3-7, RDH12, LRFN4, ADRB2, FAS, MAP3K1, CXCL14, SERPINB11, LMO2, TSSK6, NOP53, PEX39, THOC6, ARMH4, ANXA10, SLC26A9, KIF5C, TPBG, UST, CDYL2, HKDC1, PSPH, VPS51, NPPC, KRABD3, RPAP3, PRRG4, MAP7D3, DNMT3B, CRYM, CNIH2, TMEM184A, VSTM4, CTDSPL2, ELFN1, ANLN, NICN1, MYOM3, GJB2, HMMR, KLHL13, TMSB15A, ADAMTS15, TMEM74, GREB1L, LEPR, SLITRK3, B3GNT2, GLIS1, HSD17B8, FAM229B, ITGB4, FOXQ1, HSPA1A, RB1CC1, SLC1A3, STRA6, LMNTD2, BEAN1, CIMAP1B, ZNF580, SOBP, HOXB5, CENPE, ADAM11, DHX58, GCA, PLCD4, NPAT, KRT4, SMCHD1, MRO, LOXL3, NAP1L2, PPP1R3E, IER3, ZNF428, OCLN, LYNX1, SERPINB2, TRIM67, PTGS2, PRAG1, C3orf49, SLC16A10, ARL15, NUTM2B, FBXL19, MED16, KCNIP3, GALK1, ZNF747, TERT, BCL3, GHR, EXTL2, NDC80, ZNF138, HBQ1, TFR2, SHC4, NDRG1, TSC22D3, ABTB3, MYLK, TTC14, PIK3R3, UBR1, SCNN1A, GDF15, GATA5, ERRFI1, TDO2, NFKBIL1, DACT3, ARL4D, ELMOD1, ACTMAP, DDX3Y, RPH3A, VTN, RTN1, QPCTL, CRY2, MORN1, HDIP1, HSPA2, VPS13A, ARVCF, RTL10, SPSB4, CEP112, KCNS3, GNPDA2, HR, RANBP6, GLYCTK, TGFA, ABCA2, SPIRE2, AGR2, CHRNA9, BAMBI, RHOH, FAAP100, OLFML2A, TNFRSF14, B4GALNT4, PKIA, ARTN, GRB14, SLK, ADAM22, DAAM1, TIPE3, ALPK2, LAT2, GGACT, ADGRG3, OGFRL1, WDR17, GPT2, CSF1, ARMC6, CITED4, GHDC, SPATA20, LEF1, STYK1, DICER1, TARS3, STMN3, ZNF628, MARCHF4, OPLAH, DERL3, CASP3, SLC33A2, ZNF469, PPP1R3F, DNPH1, FBLL1, SYN1, MVD, DNAAF3, LENG9, SMAD7, TMEM132E, NCKAP5, ANO7, DYNC2I2, FAM169A, TNFRSF10D, RRM2B, TXNDC16, FOXF1, FBXO3, ADGRL2
Column: mmc5.xlsx-Sheet1-Gene_name

Paper: PMC12663669
